Gene lists read by software from the paper's tables and supplementary files (Rummagene). Names were converted to human gene symbols, whatever the organism studied; row order is not kept.

Genes (498): TMEM11, SAR1A, NMT1, JAK1, ATF7IP2, MRPL12, LRFN1, GALNT11, PSMA4, C21orf58, TAF10, DYNC1LI1, NDUFB11, MAF1, AATF, PTPN1, UBE2R2, ACADM, FAM174C, INSL4, EMC6, POLR1G, PSMG3, MAP2K3, TSSC4, VANGL1, COPS5, SENP5, CELSR2, RPL39, PTPA, HOXB7, TNF, TOMM22, TTC4, PLPP5, TMEM97, RABGGTB, PTDSS1, PDLIM2, PEG10, AKT2, FBXL6, PRMT2, RPL35, MRPL15, THYN1, DAG1, EIF4E2, CETN3, GNA12, NIBAN1, MRPL24, SNX3, AHSA1, SH3PXD2A, NOL7, YDJC, A2M, FOXC1, AP2M1, TOMM6, PAK1IP1, SNRPF, MUC1, MAGOH, BOP1, COPRS, GNG5, SH3RF3, CKB, RSL1D1, SLCO4A1, KNSTRN, HINT1, RASIP1, DRAP1, UBB, DKC1, TNFRSF1A, ACOT9, RCAN1, PAIP2, HEATR1, HDAC7, RPS16, VSIG10L2, PTMS, IMPDH2, TOR4A, MTCH2, TSC22D3, ID3, PSCA, TOMM5, TIMELESS, IFITM3, MRNIP, SLC16A1, WNT7B, AQP3, ABCF1, ANKRD17, CKS1B, PNN, MRPL36, NANS, AK3, PPP3CA, PFDN5, ALDH3B1, LDLR, C9orf152, HNRNPM, DRAM1, SNRPC, PSMD9, IFNGR1, ANP32A, NDRG1, MRPL40, APH1A, OAS1, EIF4B, CIMIP2A, LONP1, ZC3HAV1, PSMD8, HMGCS1, HSPH1, MRPL30, NR4A1, POLDIP2, TOR1B, TIMM8B, NAA10, MYO10, HPD, RIOK1, HNRNPH3, MCUR1, GYS1, GPATCH4, CTDSP1, RABIF, STAMBPL1, AKT1S1, SACK1A, HYAL2, PRPF6, STXBP1, RPF2, EIF4A2, ACTN4, MCRIP2, G6PD, DNMT3A, PSMB7, TM2D1, ARHGAP23, EDN1, SOS1, NINJ1, NF2, RHOBTB2, NME7, COL9A3, LSM10, ARPC2, MAPKAPK2, AHCYL1, RRS1, SRM, IMP3, PTRHD1, SRSF9, TMEM223, GHITM, FAM32A, RSRP1, SFPQ, CAPZB, SH2D4A, LSG1, FTSJ3, EPHB4, RPL4, B4GAT1, PTS, PARVA, MRPS33, TIMP2, CD24, ENSA, SERINC2, PCNT, TXNIP, TUBA4A, NNT, EEF1D, NUSAP1, QPRT, HNRNPA2B1, SNRPD3, LAMTOR1, ITGA6, MFHAS1, PGRMC2, COIL, SF3B5, SYNE2, CPNE1, GCC1, PUF60, TINCR, AVEN, B2M, FADS2, TBXA2R, RTF1, DDT, STUB1, NOSIP, CCT5, SLC1A5, AKT1, NR2F6, RNPEP, CPEB4, SAC3D1, ALPK2, CREM, LPGAT1, MALSU1, STOML2, FZD2, STT3A, PITX1, TCP1, HNRNPAB, BPNT2, TUBB, LIFR, BEX3, COX6C, MRGBP, CDCA8, RPN2, ITPR1, LRPPRC, NBN, POLR2J, MRPL17, RAPGEF1, PHF23, DDX21, NME2, PLIN3, GSTO1, RPL3, CAPN2, PMEPA1, PCNA, LTBR, TFE3, ADRM1, NUP210, MCRS1, SNU13, ATF4, SLC48A1, UFC1, CARS1, COXFA4, MRPL34, RBM17, ATF5, CYB5R1, TSKU, CHRNA9, HCN2, EFHD2, DMD, MRPS18B, SNRPE, RSU1, DMAC1, PSME1, IK, PABPN1, TIMM17A, EXOSC4, BCAR3, TPD52L2, CCDC85B, HNRNPA0, HMGB2, RNF187, ROR1, CDKN1C, RIC8A, PCK2, ARMC1, PMAIP1, EID1, IARS1, TATDN2, ERH, OLR1, POP7, ZNF576, REEP4, SRP72, CBX4, UBE2V2, FAF2, PDCD5, GNPDA1, ATP5F1D, IGSF3, CNIH4, C12orf57, EDF1, ZNF579, RGS2, PHAX, PHKB, LYN, PSMC4, PSMD11, SIVA1, NSFL1C, COA4, RBBP4, CDKN2AIP, CYCS, LGALS3BP, BRI3, ECH1, TPM3, LAPTM4B, CENPB, ATP6V1C1, OST4, TBX1, TPRG1L, BACE2, TARS1, ITGA3, MAFF, PYGB, CDC123, SLC3A2, MARCKSL1, CCDC34, PSMD1, JUP, SMOC1, KCTD12, PCBP2, MOK, TUBG1, CAPN12, LSM7, GARS1, CD83, CALD1, IMMP1L, SWAP70, BCAP31, ANP32B, RARS1, TRAP1, NFKB2, MRPS15, TRIAP1, NCLN, PHLDA1, CHTOP, HINT2, POLR2E, CXCL2, S100A10, MRPL52, IDH2, PPDPF, HBEGF, NSRP1, SSR2, TCEAL1, EGR1, EIF5B, CALM1, TNFAIP8, LIMCH1, FBL, SLC52A2, CPT1A, FXR2, CD276, SEM1, SLIRP, COL5A1, HDC, ASPSCR1, TMED9, ITGB5, RBM25, ARHGAP26, PTGES, P2RY6, SUPT4H1, ICAM1, RTL8A, TRIM29, HEXIM2, AK2, HRCT1, DCPS, USH1C, GTF2H5, ELAPOR1, PDE4B, TAP2, NDUFA10, TNIP1, TMEM9B, SNF8, GRK5, SHMT2, CDK4, STX4, MAP2K2, UQCC3, NUDT16L1, CTBP2, CD151, TMEM184B, ETV4, TYMS, OAZ2, DDA1, TTC1, LDHA, ADAM15, LDB1, ROMO1, NCAPG2, ZYX, ADI1, RAB3GAP2, MRPL55, POLR2L, UFD1, HNRNPR, KIF1C, CCNL1, VPS4A, CHMP2B, CTNNB1, PRKAG1, COLGALT1, PRSS21, MT-ND3, CSAG1, SYF2, PSMC5, WDR43, ASAP1, PSMA6, ASNS, PSMC3, KRT8, RPS19BP1, MTHFD2, NFKBIA, ATP5MG, TRIM44, ARPC3, SOX12, FBXO9, BMP6, PYGL, ABT1, POR, MELK, TMEM139, TNFRSF12A, TUSC2, EBAG9, CDC20, PAGR1, KIF23, HSBP1L1, GABRE, ANAPC15, EIF4A1, PCGF5
Column: 41467_2023_42494_MOESM9_ESM.xlsx-Tabelle1-Gene_symbol
Caption: upregulation did not lead to an efficient NER (as determined by the quantification of **6**)  Supplementary Data 6

Paper: PMC10593929
